Gene lists read by software from the paper's tables and supplementary files (Rummagene). Names were converted to human gene symbols, whatever the organism studied; row order is not kept.

Genes (5): CDX1, MPO, MUC12, S100A8, SERPINA1
Column: pntd.0011112.s004.docx-0-Biomarker
Caption: biomarkers: 1 “theory driven” scores similar to that described by Liu et al. (2020) (**S2 Table**)  Derivation of the theory driven histological score based on indicators laid out in Liu et.al (2020).Explanation of the derivation of the theory driven score.(DOCX)  Click here for additional data file

Paper: PMC9983878
